Source: Rummagene, which extracts columns of genes from supplementary tables. Genes are given as human symbols even where the study used another organism, and not in the table's order.

Genes (17): TNNT2, GLA, CSRP3, MYH7, PLN, ACTC1, CAV3, MYL2, LAMP2, TCAP, TNNI3, MYH6, PRKAG2, MYL3, TPM1, MYBPC3, TNNC1
Column: ijms-17-01239.nxml--Gene_Name
Caption: was likely benign, and 12 were known registered variants but with unknown clinical significance (**Table 4**)  Mutations detected per geneCAV3chr3GLAMYBPC3chr11MYH7chr14TNNT2chr1MYH6MYL2MYL3TNNI3chr19

Genes (9): CAV3, TNNT2, MYH6, TNNI3, MYH7, MYL2, MYBPC3, MYL3, GLA
Column: ijms-17-01239.nxml--Gene_ID

Paper: PMC5000637
